Gene lists read by software from the paper's tables and supplementary files (Rummagene). Names were converted to human gene symbols, whatever the organism studied; row order is not kept.

Genes (7): ELAC1, MAPK4, MBD1, ME2, MEX3C, MRO, SMAD4
Column: pi-2019-04-12.nxml--Nearest_gene
Caption: (which lies between D18S473 and D18S474), at an average inter-marker distance of 71 kb (**Table 2**)  EMIM analyses of selected 17 SNPs of 7 neuronal genes in chromosome 18 in fine mapping for schizophreniaMBD1MAPK4MROME2ELAC1SMAD4MEX3C

Paper: PMC6603700
